Paper: PMC12505694
Gene lists read by software from the paper's tables and supplementary files (Rummagene). Names were converted to human gene symbols, whatever the organism studied; row order is not kept.

Column: 10020_2025_Article_1375.nxml-Table_1-Name
Genes (10): ABL1, CDK1, EGFR, FGFR2, FGFR3, LYN, MAPK1, PIK3CA, PIK3CB, PIK3CG

Column: 10020_2025_Article_1375.nxml-Table_2-Name
Genes (10): CASP3, CCNE1, CDK4, HSPB1, JAK2, MAP2K1, MAPK11, MAPK13, MAPK14, MAPK8
